Gene lists read by software from the paper's tables and supplementary files (Rummagene). Names were converted to human gene symbols, whatever the organism studied; row order is not kept.

Genes (5): F3, F7, F5, ATP5PF, F2
Column: 41598_2024_Article_65101.nxml-Table_3-ID

Genes (5): F11, F12, F8, F10, F9
Column: 41598_2024_Article_65101.nxml-Table_4-ID

Genes (8): F3, F5, F9, ATP5PF, F8, F7, F10, F2
Column: 41598_2024_Article_65101.nxml-Table_5-Fun_no

Paper: PMC11219771
